Gene lists read by software from the paper's tables and supplementary files (Rummagene). Names were converted to human gene symbols, whatever the organism studied; row order is not kept.

Genes (5): UNC13A DCC ELOVL6 GCLC SYN3
Column: 41598_2019_Article_42427.nxml--Annotation
Caption: We also evaluated genetically predicted gene expression (GPGE) in prostate tissue using S-PrediXcan**5**  Suggestive results from predicted gene expression in prostateETV4SCAPRPS6KL1LAMB2TMEM240SLC22A15SLC45A1HIST1H3EGNRH2INMTTIGIT

Paper: PMC6465359
